Gene lists read by software from the paper's tables and supplementary files (Rummagene). Names were converted to human gene symbols, whatever the organism studied; row order is not kept.

Genes (21): NAA15, RMC1, GIGYF1, UBB, IRS2, UBR2, MC4R, SLTM, PCSK1, RIF1, TNRC6B, GCK, HNF1A, BSN, HNF4A, UBR3, APBA1, IGF1R, PTPRG, IP6K1, TNK2
Column: 41588_2025_2364_MOESM4_ESM.xlsx-STX1-Unnamed_0; 41588_2025_2364_MOESM4_ESM.xlsx-STX2-Unnamed_0; 41588_2025_2364_MOESM4_ESM.xlsx-STX3-Gene; 41588_2025_2364_MOESM4_ESM.xlsx-STX4-GENE; 41588_2025_2364_MOESM4_ESM.xlsx-STX6-Unnamed_0; and 2 more

Genes (12): HNF4A, GCK, HNF1A, UBR3, GIGYF1, IP6K1, RMC1, IGF1R, NAA15, TNRC6B, IRS2, UBB
Column: 41588_2025_2364_MOESM4_ESM.xlsx-STX7-Unnamed_0

Genes (22): SLTM, TNRC6B, HNF1A, UBB, GCK, MC4R, RIF1, UBR3, TNK2, IP6K1, PTPRG, IRS1, RMC1, IGF1R, HNF4A, BSN, NAA15, APBA1, IRS2, UBR2, PCSK1, GIGYF1
Column: 41588_2025_2364_MOESM4_ESM.xlsx-STX10-GENE; 41588_2025_2364_MOESM4_ESM.xlsx-STX11-GENE

Paper: PMC12513836
